Paper: PMC7783202
Gene lists read by software from the paper's tables and supplementary files (Rummagene). Names were converted to human gene symbols, whatever the organism studied; row order is not kept.

Column: cmar-12-13527.nxml--Gene
Caption: 2, HER2 status (Table 3), treatment strategy (Table 4), gender (Table 5), and differentiation (**Table 6**)  Correlation of ATG mRNA Expressions with OS in Gastric Cancer Patients with Different DifferentiationATG3ATG4BATG4CATG5ATG7ATG10ATG12ATG16L1TECPR1
Genes (10): GAPDH ATG3 ATG4C ATG10 ATG5 ATG4B TECPR1 ATG7 ATG16L1 ATG12

Column: cmar-12-13527.nxml--ATGs
Genes (9): ATG5 ATG7 ATG4C ATG12 ATG4B ATG10 TECPR1 ATG16L1 ATG3
